Gene lists read by software from the paper's tables and supplementary files (Rummagene). Names were converted to human gene symbols, whatever the organism studied; row order is not kept.

Genes (141): KCNH1 LSM3 ARHGAP17 CDH17 NCOR1 PHC2 CDCA4 OMA1 CD47 HIVEP3 TTLL4 VAV1 SPARCL1 ARHGAP42 FHIP2A TMC1 MTERF1 IBTK SYT14 SETD7 MYO1E PTPRO PAPPA ANKRD1 STX8 MID1 COPRS POMGNT2 SFRP2 COQ2 RASSF10 ITGB6 PSTPIP2 DCSTAMP PSD3 SOCS3 ADGRF5 TRIM32 SPRY1 RGS4 AUTS2 SHB ZNF688 MMP13 ANO4 MCC TMEM108 CDH2 TNIP1 MET EML6 C1QTNF1 THSD1 CDK15 GSX1 LRFN5 ATP5MC2 SIPA1L2 LONP2 PHLDB2 DCP2 MAP2 ZFX SRSF5 FEM1C ICE1 DIO1 PTPRG HSD11B1 CALN1 UGP2 C3AR1 SMLR1 FAM9B PRTFDC1 SERPINA2 CEBPD REV1 NRG1 IGF1 PRICKLE2 MAP3K4 RNF7 ZBTB10 PTGER2 LYN RGS1 RNF43 TBX3 STT3B ASAH2 SLC2A2 ADORA2A CMIP REEP1 SPP2 NGF LRRC17 C3 BACH2 SMAD3 UBE3D PPP4R2 TTC8 EXT1 DIPK2B TENM3 ARHGAP24 FBP1 DIPK1A ACBD6 PDE1C DHRSX ARHGEF28 HDAC2 UBP1 IFNGR1 DAAM1 SIRPA MED30 CDK6 SEMA3C OAZ2 TBC1D5 BMP4 CHEK2 GALNT7 C7orf33 PI3 FHL1 P4HA3 IGFBP5 PLPP3 MYCBP2 PDZK1IP1 TNC LPP DPF3 FBN1 ILDR2 WNT8A
Column: KEPI_A_1789266_SM6918.xlsx-Supp_Table_3_-_sig_peaks-Unnamed_14
Caption: Supplemental Material  Click here for additional data file

Paper: PMC7889151
